Paper: PMC12414825
Source: Rummagene, which extracts columns of genes from supplementary tables. Genes are given as human symbols even where the study used another organism, and not in the table's order.

Column: mmc2.pdf-0-Unnamed_0
Genes (8): CFAP251 USP26 VAMP7 WDR11 WT1 XRCC2 ZMYND15 ZPBP
